Paper: PMC11979154
Gene lists read by software from the paper's tables and supplementary files (Rummagene). Names were converted to human gene symbols, whatever the organism studied; row order is not kept.

Column: fphar-16-1573254.nxml-TABLE_1-Formal_name
Genes (8): SCN8A SCN10A SCN9A SCN4A SCN3A SCN1A SCN2A SCN5A

Column: fphar-16-1573254.nxml-TABLE_1-Gene_symbol
Genes (9): SCN2A SCN5A SCN9A SCN10A SCN4A SCN1A SCN8A SCN3A SCN11A
